Paper: PMC10236155
Gene lists read by software from the paper's tables and supplementary files (Rummagene). Names were converted to human gene symbols, whatever the organism studied; row order is not kept.

Column: cd-22-1427_supplementary_figures_s1-s25_suppsf1.pdf-57-Unnamed_26
Caption: Supplementary figure 1: Cohort overview. Number of samples sequenced with whole exome, panel or whole RNA sequencing. Supplementary figure 2: Phylogeny and WGD events in CRUKP1047. Supplementary figure 3: Ploidy and SCNA burden. Supplementary figure 4: Overview of each case. Supplementary figure 5: MEDICC2 copy number sample trees. Supplementary figure 6: MEDICC tree of all exome samples demonstrating that samples cluster together by patient, and not by melanoma subtype. Supplementary figure 7: SCNA frequency of cutaneous (a), acral (b) and melanoma of unknown primary (MUP, c). Supplementary figure 8: Correlation between liver copy number distance to other sites and time of emergence after stage IV diagnosis. Supplementary figure 9: Examination of tumour heterogeneity of alterations to antigen-presentation machinery genes,with site and patient annotation. Supplementary figure 10: Boxplots indicating the proportion of losses in the cohort for each segment. Supplementary figure 11: Balance of expression between nonsynonymous mutations that were not predicted to be neoantigens and clonal predicted neoantigens. Supplementary figure 12: Barplot of TIL infiltration score frequencies, determined by pathologist assessment of histology, across all samples. Supplementary figure 13: Number of samples per patient that are classified as either none-low in terms of TILs or moderate-heavy. Supplementary figure 14: Histogram of purity for samples with RNA-seq data. Supplementary figure 15: TME deconvolution. Supplementary figure 16: The effect of metastatic site on transcriptional profiles. Supplementary figure 17: Association of PHF3 copy number with expression. Supplementary figure 18: Overview of gene fusions identified in RNA-seq data. Supplementary figure 19: Comparison of ploidy estimates from panel sequencing data, exome data and FISH. Supplementary figure 20: Comparison of ploidy estimates in panel, exome, FISH and single cell data. Supplementary figure 21: FACs sort plot for CRUKP2567 diaphragmatic metastasis. Supplementary figure 22: Ploidy and wGII values from single cell sequencing of FACS-sorted tumour cells. Supplementary figure 23: Copy number profiles on chromosome 5 for bulk samples from primary and DI_2_R2, a diaphragmatic metastasis. Supplementary figure 24: Histogram of purity of samples for which RNA-seq was performed faceted by patient. Supplementary figure 25: Histogram of purity of samples for which RNA-seq was performed faceted by tissue site  Click here for additional data file
Genes (6): AR ERBB4 MITF PIK3CA SF3B1 TBXT

Column: cd-22-1427_supplementary_tables_s1-s8_suppst1.xlsx-S_Table_7-S_Table_7_Genes_included_in_the_target_panel
Caption: S. Table 1: List of PEACE Consortium members. S. Table 2: Sample database used for the study for Panel, Exome and RNASeq samples. S. Table 3: Overview of lines of treatment given to each patient. S. Table 4: Lesions and patients included in the lesion-level response to ICI analysis. S. Table 5: Hallmark genesets significantly upregulated in normal tissue vs tumor tissue. Table shows p-values for tissue type, purity; T value for tissue type, purity; q-value for tissue type, purity (FDR corrected). S. Table 6: Hallmark genesets significantly upregulated in tumor tissue vs normal tissue. Table shows p-values for tissue type, purity; T value for tissue type, purity; q-value for tissue type, purity (FDR corrected). S. Table 7: Genes included in the target panel. S. Table 8: Tree topology comparisons between manually constructed trees and pairtree-constructed trees  Click here for additional data file
Genes (295): ABCB5 ACO1 ACSBG1 ADORA2A AHNAK AKT1 AKT3 ALPK2 ANO4 APC APC2 APCS APLNR ARID1A ARID1B ARID2 ASXL3 ATM ATP5PB ATR AXIN1 AXIN2 B2M BAP1 BBS1 BCL2A1 BLCAP BOLA1 BRAF BRCA1 BRCA2 BTK C1QTNF9 CALR CANX CASP8 CCK CCL2 CCND1 CCNQ CD2 CD209 CD274 CD276 CD40 CD58 CD70 CD80 CD86 CDK12 CDK4 CDKN2A CEACAM1 CENPE CHCHD2 CHEK1 CHEK2 CNOT9 COL17A1 COL21A1 COL3A1 COL4A5 CREBBP CSF1R CSN3 CTLA4 CTNNB1 CWH43 CYP3A5 DDC DDX3X DEFB134 DIDO1 DMC1 DPYD DSG3 DSP EFNB3 EGFR EMG1 EP300 ERBB2 ERBB4 ERCC6 EZH2 FANCD2 FANCM FAT4 FCGR2A FCGR2B FCGR3B FGFR2 FGFR3 GLRB GML GNA11 GNAQ GRIN2A GRM3 H2AX HAVCR2 HDAC9 HFE HHLA2 HNF1A HOXD8 HRAS HS6ST2 HSD11B1 HSPA5 HYDIN IDH1 IDH2 IDO1 IFNGR2 IL1A IL1B IL5RA IRF1 JAK1 JAK2 KBTBD8 KDR KEL KIT KMT2A KMT2B KMT2C KMT2D KNSTRN KNTC1 KRAS KRTAP5-10 KYNU LAG3 LAMA3 LGALS3 LGALS9 LILRB5 LRP1B MAGEC1 MAGEC3 MAN1A1 MAP2K1 MAP2K2 MAP3K5 MAP3K9 MAPK1 MAPK3 MDC1 MDM2 MECOM MET MICA MICB MITF MLANA MLH1 MMP1 MMP27 MPP7 MRE11 MRPS31 MSH2 MSH6 MTOR MUC7 MYC MYH7 MYPOP NAP1L2 NBN NBPF1 NDST3 NF1 NFKBIE NGF NOS2 NOTCH2 NRAS NRK NSUN6 NUDT11 NUDT4 NXPE3 OXA1L PALB2 PARM1 PDCD11 PDCD1LG2 PDGFRA PDIA3 PES1 PIK3CA PIK3R1 PKDREJ POLD1 POLE POLQ POLR2B POTEG PPARG PPFIA1 PPP6C PREX2 PRKAA2 PRKDC PTEN PTPRB PTPRD PTPRK PTPRT PVR RAC1 RAD50 RAD51 RAD52 RAET1E RALY RASA2 RB1 RBPMS2 REV3L RNF185 ROS1 RP1 RPA1 RPA2 RPA3 RPL23 RPL29 RPS14 RPS27 RPTN S100A8 SELP SETD2 SF3B1 SHPRH SLC25A52 SLC27A5 SLC38A4 SLC9C2 SLX4 SMARCA4 SNX31 SOX10 SOX11 SOX2 STAB1 STAT1 STK31 TACC1 TAP1 TAP2 TAPBP TAPBPL TCF12 TERT TET2 THEMIS THSD7B TNFRSF18 TNFRSF4 TNFRSF9 TNFSF14 TNFSF18 TNFSF4 TNFSF9 TP53 TP53BP1 TP63 TPTE TRERF1 TRRAP TSC1 TSC2 UBE2V2 UGT2B15 ULBP1 USH2A USP17L2 USP9X VEGFA VTCN1 WHR1 WNT7B XIRP2 ZFX ZNF490 ZNF589 ZNF595 ZNF778 ZNF780B ZZZ3
